Source: Rummagene, which extracts columns of genes from supplementary tables. Genes are given as human symbols even where the study used another organism, and not in the table's order.

Genes (33): A2M ADORA2B ATP6V0D2 BCL2A1 CELSR1 CHIT1 COL6A1 COL6A2 CYGB DNASE2B FANCE GDF15 GSR IGF1R IL17RA IL17RB IL1A IL1B MEP1A MFGE8 MMP12 MRC2 NFE2L3 NQO1 OSGIN1 PAPSS2 PLA2G7 SEMA7A SLC7A11 TGFBR1 THBS1 TREM2 TXNRD1
Column: v1.xml-Table_2-Gene

Genes (33): A2M ADORA2B ATP6V0D2 BCL2A1 CELSR1 COL6A1 COL6A2 CYGB CYP1B1 DNASE2B FANCE GDF15 GSR IGF1R IL17RA IL17RB IL1A IL1B MEP1A MFGE8 MMP12 MRC2 NFE2L3 NQO1 OSGIN1 PAPSS2 PLA2G7 SEMA7A SLC7A11 TGFBR1 THBS1 TREM2 TXNRD1
Column: v1.xml-Table_3-Gene

Paper: PMC6382585
